Paper: PMC11092745 (part 2 of 2)
Gene lists read by software from the paper's tables and supplementary files (Rummagene). Names were converted to human gene symbols, whatever the organism studied; row order is not kept.

Column: media-2.xlsx-cGEP_Associated_Genes_Ranked-IEG3
Genes (188): ZNF331 SARAF HERPUD2 ZNF165 SRGN ARF4 CCDC59 RGS1 EOLA1 CCNH GLA AARSD1 CXCR4 PER1 CITED2 DNAJB1 MARCKSL1 IFRD1 SELENOK SAP18 SERTAD1 DDIT4 FAM53C BZW1 MLF1 PPP1R15B PRMT9 YWHAZ DDX24 CHKA CALM1 TNFAIP3 SKIL GTF2B YPEL5 UBB NFKBIA NUP58 DUSP2 TSPYL2 ZNF10 HIP1R WHR1 HES4 CHD1 FTH1 ABLIM1 BTG1 SRSF2 LDHA MYADM KLF4 YME1L1 TUBB4B DDX5 BTG2 DNAJB9 ATP1B3 VPS37B RRP12 TSPYL4 HSPA5 OSER1 JUND TOB1 PABPC1 FAM177A1 USP36 ZFP36 CYCS ODC1 PTGER4 RGCC IDS NPIPB4 FOSB RNF139 PPP1R15A ALG13 GABARAPL1 IDI1 TOPORS KLF2 AREG ZFP36L2 PNRC1 ETV3 RBM8A SLC2A3 TENT5C DUSP1 CEMIP2 HNRNPA0 HSPA8 NXT1 IRF2BP2 RNF125 NSMCE3 PLK2 PGAP1 ANKRD37 CCNL1 SFPQ REL EIF5 CSRNP1 SC5D NUCLEOLIN SPTY2D1 HSP90AB1 RASGEF1B JMY ZDBF2 NR4A3 COQ7 AMD1 TSC22D3 MCL1 HOOK2 MAPK1IP1L CCNT1 JUN RBM39 UBC LYPD3 SOCS1 BCLAF1 KPNA2 CD69 RANBP2 HERPUD1 GPR183 TUBB2A RPL22L1 NAF1 SBDS ZBTB1 LEPROTL1 EIF1 ISG20L2 ZFAND5 DDX3X FOS CKS2 ELL2 ARL4A ZBTB10 PABIR3 HSP90AA1 BCAS2 UBE2S SYAP1 CHMP1B RGPD5 PNPLA8 H3-3B EZR RGS2 SRSF5 SRSF3 NR4A2 JOSD1 TUBA1A ARL5B TSPYL1 G3BP2 TIPARP JUNB EIF4A3 CD55 IRS2 GADD45A DDIT3 TUBA4A CLK1 CREM DNAJA1 ELF1 CITED4 KDM6B PTMA PCNX4 FOSL2 SRSF7 PTP4A1 ANXA1 HSPH1 SOCS3

Column: media-2.xlsx-cGEP_Associated_Genes_Ranked-OX40_EBI3
Genes (189): CHN1 IL4I1 ARPC1B HSD11B1 HSP90AB1 RAN TNIP1 RBPJ TMPRSS6 RANBP1 COXFA4 PSMA2 ACTG1 SLC75A1 HLA-A NME1 GCNT1 TFRC SLC29A1 PSMB1 GOT2 C11orf86 CAMK1 TNFRSF8 GAPDH TUBB MB LTA LHFPL6 TNFRSF4 WNT10A GNA15 CD83 DNPH1 TXNDC17 CD7 ARL6IP5 LST1 ISCU LDHA CCND2 GNG8 COL9A2 LY75 NFKBIA PHB1 PHLDA2 TXN PDLIM4 PSME2 HSPB1 TNFRSF18 NDFIP2 ILF2 TTBK1 PHPT1 EML2 NMB VDR PKM PRDX1 PDGFA BIRC3 GRSF1 EFHD2 IL21R PSMA7 NFKB2 TMSB10 PDIA6 CCL22 G0S2 ACTG2 BATF3 CCR8 MRTO4 IL2RG CCL20 IL1RN PPA1 IL21 COX17 PPARG SYNGR2 SDC4 SEC11C SMS ANP32E IL2RA SLC28A3 LMCD1 PSMB3 PTGIR HAPLN3 ENO1 FSTL3 PSMD8 LGALS1 FAM78B LRG1 IZUMO4 KRT7 KCNN4 ACTB ZBTB32 CALR SDF4 DIRAS3 ZG16B BASP1 SH2D2A GNG5 RELB MIIP NTRK1 NINJ1 BATF TYMP CD80 IGFL2 REL ANXA6 STAC HLA-B TNFRSF9 MAP2K3 CCND1 S100A4 VOPP1 ATP5MC3 PDCD5 UNC119 SQLE CPA4 BMAL2 TNIP2 HMSD CORO1B IRF5 EPOP TRIM16 WARS1 CYB5A EIF5A PTP4A3 CUL9 ATOX1 PARK7 PGAM1 ATP5MC1 UCP2 CXCL13 CD82 LTB PRMT1 PIM3 TPI1 XIRP1 F5 GRINA AHSP ADGRE1 TNFRSF25 HSP90B1 TNFSF4 GADD45G GPX4 MYL6 FKBP1A APRT LCP1 LAIR2 NDUFB2 CFLAR EMP3 CSF2 SEC61B RNF207 VDAC1 SORD PFN1 ENTPD1 EBI3 BCL2L1 CAVIN3 IL1R2 STING1 NHP2 CYP7B1

Column: media-2.xlsx-cGEP_Associated_Genes_Ranked-Multi-Cytokine
Genes (171): IL2 GBP2 CD69 DUSP5 DUSP2 PLEK GADD45B GPR171 DNAAF2 CBLB TNFSF9 RGS2 CCL4 ID2 CLEC2B IL21 CD70 LGALS1 IRF4 ATF3 ISG20L2 MAPRE2 PHLDA1 RAB27A MYC CD160 IRF8 NLRP3 PRNP SIAH2 TNFAIP3 PLAAT3 OASL EDARADD CEMIP2 SPRY1 CCL3L1 GPR18 AREG ZEB2 PIF1 ZNF683 TBX21 CSF1 GNG2 IL17A GLUD1 FOSL2 RILPL2 PDCD1 IFIH1 TGIF1 SAMSN1 SEMA7A NR4A2 PTGER4 PAQR3 XCL1 SNAPC1 GABPB1 CITED2 CCL3 IL13 GZMB SLA FAM53C RASGEF1B LMO4 BIRC3 TAGAP FASLG ADGRE5 AMD1 NAMPT ANKRD28 NEU1 MCL1 PLAAT4 KLF9 ELF1 CSF2 MAP3K8 NFKBID CCL3L3 FAM3C IL3 BHLHE40 PRDM1 CSRNP1 EGR3 MAP1LC3A TNFSF14 CRTAM IFNG IFIT2 YES1 PPP1R15A H3-3B TNF CD40LG NR4A3 SP140 HOPX IL5RA EVI2A SLAMF7 VMP1 LAX1 DUSP6 PTPN22 SLC1A5 NEDD9 NR4A1 CCL5 SLC20A1 IFIT3 CCL4L2 DNAJB4 DDX3X RNF19A STIL SDC4 CKS2 IL10 CLCA4 NFKBIA FOSB TNFRSF1B CD200 RGCC PNRC1 PMAIP1 JUND EGR2 RHOH REL LTA SDCBP ANXA2R FOS KLF6 PIM3 ZBED2 FABP5 PTPN7 ICOS KLK5 TNFRSF9 SRSF7 RHOB BCL2A1 BTG3 NFKBIZ GFOD1 TSC22D2 ZFP36L1 SLC38A2 XCL2 CTSC TNIP3 IER3 RBKS ARL5B SCML4 SERPINB9 TIPARP KDM6B RAB8B SRGN ADRB2 PFKFB3

Column: media-2.xlsx-cGEP_Associated_Genes_Ranked-Th22
Genes (173): CD82 YWHAQ CFL1 ANXA6 IL22 CAST MYL12B S100A6 CARD19 ATP5F1E S100A4 CD40LG SEC11C TUBA1C A1BG ST6GALNAC1 SIT1 MGST3 PKM DYNLL1 GLIPR2 LMO4 RHOA TAGLN2 FUT7 TSPAN2 VIM CYB561 TMBIM1 LPAR6 CCR4 S100A11 REEP5 LDHA UBXN11 MYL6 ADAM19 LSP1 CLIC1 LGALS3 CCDC167 GLIPR1 AIRE ARL6IP5 PSME1 DUSP4 IL32 YWHAB TPI1 EEPD1 PLEC HLA-C NPDC1 SSR4 TMSB4X CCR8 PDCD5 ACTG1 CNTNAP1 CALHM2 TPM3 CD52 SH3BGRL3 CD63 HLA-A TNFSF10 RABAC1 ALOX5AP EMP3 ANXA5 LY6E TRADD SLF1 RFPL2 BLVRA CCR3 ARPC3 CTSH SEPTIN10 FLNA ADAM8 ARHGAP15 GLUL TSPO GAPDH EGLN3 E2F2 PPDPF RCBTB2 NME2 MIF PRDX1 IL9R LRRFIP1 CAPN2 LIME1 TOB1 MYADM ZNF365 TIMP1 CTSA LMNA SERF2 CALM2 ANXA1 LTB TYMP BATF DSTN CDKN2D ITM2C TBXAS1 SELPLG CDC25B TUBA4A ACTN4 PLP2 CD99 PHLDA1 COX6A1 TLE5 TXN FLT3LG HLA-B C1orf162 FXYD1 SH3BP5 STING1 CKLF CRIP2 FTH1 SEC61B JPT1 CCR10 CALM1 IFITM1 AQP3 TMSB10 ANXA2 S100A10 ANKRD28 FXYD5 IFITM2 ITGB1 MYO1G CLU NIBAN1 S1PR4 KRTCAP2 GNA15 CAPG PPIB RGS19 CD44 CSTB MYL12A PI16 GSTK1 VAMP8 CRIP1 PFKL TWF2 PRNP LOXL1 CSF2 B2M COTL1 SLC75A1 CYBA LGALS1 AHNAK SEPTIN11 OPTN

Column: media-2.xlsx-cGEP_Associated_Genes_Ranked-Translation
Genes (141): RPL31 APRT RPS8 RPL36AL DPH5 RPS17 RPL35 RPS15 RPS2 LDHB RPL7A RPL10A RPL3 RPS13 RPL18A RPS15A RPS24 RPS25 COMMD6 CD48 C12orf57 RPL4 RPL13A COX7A2L PFDN5 RPS3A EIF3K RPS5 RPL38 RPS16 RPL27A EIF3F HNRNPA1 ATP5PO GPX4 RPL15 PPA1 RPL13 RPL37 RPS4Y1 RPL8 RPS23 ERP29 FAU LRRC75A RPL37A RPL27 EEF2 RPS19 RPL5 RPL22 RPL19 UXT SNRPD2 CFAP68 EEF1D RPS26 BTF3 RPL6 EIF3H RPL36 ATP5MG RPS12 RPS3 FBL SLC25A6 RPS28 RPL41 RPS10 EIF3D RPL36A RPS7 RPL28 SERP1 RPS27 RPL12 NME2 COX7C NOP53 RPL23 RPL29 EIF3G RPL30 MZT2A SSR2 ALKBH7 RPSA NSA2 EEF1A1 RPS18 EIF3E UQCRH EEF1B2 RPLP1 EEF1G RPS6 RPLP2 RPS9 TOMM7 RSL1D1 RACK1 EIF2S3 RPL23A RPL14 RPL9 UQCRB RPL17 NACA IMPDH2 RPL21 RPS21 RPL34 COX4I1 TPT1 TMEM238 TMC6 HINT1 TOMM20 SMDT1 RPL39 RPL24 EIF3L RPS11 RPL26 RPL18 PHB2 RPS14 RPL35A UBA52 RPS27A RPL7 RPL10 RPL32 RPL11 RPS29 RPLP0 C1QBP NPM1 RPS4X RPS20 MZT2B

Column: media-2.xlsx-cGEP_Associated_Genes_Ranked-CellCycle-G2M
Genes (191): DEPDC1B CENPM HDGF CDC25B CKAP2 NUF2 DEPDC1 GPSM2 H2AX PARPBP CENPF ERCC6L MYBL2 TEDC1 CKAP2L FOXM1 BIRC5 RUMY3 MKI67 HMMR DIAPH3 MELK ANP32E KIF4A KIF18A STMN1 SPDL1 UBE2T TRIP13 CDK1 RAD21 FANCI KIF11 DEK NCAPH HMGB2 ARHGAP11A GGH CENPA H2AC13 PSRC1 SMC4 PRR11 KIF18B RAN CENPN H2AC14 DCTN3 SMC2 HJURP TACC3 SPTBN1 KIF15 TUBB4B NCAPD2 SGO2 CCNA2 AURKA FBXO43 POC1A GAS2L3 ZWINT BORA GTSE1 CIP2A RPL39L SHCBP1 PIMREG HASPIN MND1 CDCA8 RACGAP1 BRCA2 HP1BP3 CKS1B TUBA1B TYMS KPNA2 BUB1 BUB1B TRAIP SGO1 ANLN ASF1B CKAP5 CDCA5 STIL PIF1 UBALD2 KIF20A PLK4 HMGN2 SPAG5 H2AZ2 UBE2S ARHGEF39 LSM5 AURKB BUB3 JPT1 SACK1D CCNB2 NDC80 KIF20B LBR KIF22 MZT1 NEK2 CDCA3 SAPCD2 PRC1 RUMY2 LMNB1 DTYMK HMGB3 TPM4 KNSTRN TOP2A PBK ANP32B CIT CENPW MAD2L1 TTK POLQ BCL2L12 PCLAF HMGB1 TUBA1C TMPO ASPM CALM2 GEN1 H3C8 NUDT1 MTFR2 TROAP KIFC1 NCAPG CKS2 ARHGAP11B SKA2 RDM1 LGALS1 KIF2C H2AZ1 EMC9 TICRR APOBEC3B KNL1 GINS1 NUCKS1 H4C3 SKA1 KIF14 DDX39A NUSAP1 PLK1 CDKN3 ESPL1 NEIL3 HNRNPA2B1 SPC24 SMTN ARL6IP1 OIP5 CDCA2 CDC20 CALM3 CCNB1 PTTG1 TBXT NCAPG2 SPC25 KIF23 INCENP REEP4 SKA3 CENPE MXD3 TUBB CCNF RUMY4 TPX2 PHF19 TK1 DLGAP5 CDC25C ECT2 CEP55 UBE2C

Column: media-2.xlsx-cGEP_Associated_Genes_Ranked-CellCycle-S
Genes (195): IDH2 CENPH RRM1 MTFR2 HNRNPAB CHAF1B FABP5 PPIA CIP2A ATAD5 PTMA MKI67 SNRPB ANP32B PCNA ZWINT RFC2 NEIL3 GINS3 E2F7 RFC5 CDC25A FBXO5 FANCG SLC43A3 CCNE1 SYCE2 PCLAF MSH6 MCM3 MCM4 POC1A SPC24 STRIP2 CARHSP1 OIP5 NCAPH GMNN TP73 BIRC5 MACROH2A1 TUBB SGO1 CENPU ASF1B H2AZ2 POLQ SKA3 RECQL4 CDT1 GGCT DYNC2I2 DEK SMC3 CDCA7L MYBL2 E2F2 FANCA TOPBP1 SLC25A5 BARD1 HMGB1 MND1 CDCA7 POLD3 RFC4 TFDP1 TCF19 HMGN2 CENPN SLBP CHAF1A XRCC2 MSH2 RBBP8 CBX5 CDC6 CCNE2 C21orf58 USP1 ORC1 DNA2 DSN1 STMN1 TMEM106C CENPK STIL ESCO2 DNAJC9 PHGDH KIFC1 EZH2 TUBA1B DTYMK RAD54L CENPX CDCA5 ZGRF1 CLSPN RIBC2 EME1 MMS22L DUT BRCA1 TIMELESS FAM111B BRCA2 PSMC3IP RMI2 PAQR4 CDC45 POLE2 SMC1A RANBP1 CDK2 UHRF1 E2F8 CHEK1 FANCI SPC25 CDK4 FOXM1 EXO1 MELK RAN CEP55 DNMT1 HMGA1 PAICS MCM10 LIG1 PLK4 ZNF367 RPA3 DMC1 RFC3 WDHD1 HMGB2 RAD51AP1 MCM5 CDK1 BRIP1 IFI27L1 HNRNPF RNASEH2A DSCC1 SHCBP1 CTNNAL1 DHFR LMNB1 TEDC2 UNG MCM7 SMC2 DIAPH3 KNTC1 NSD2 GINS4 POLA1 WDR76 NCAPG2 ACOT7 CENPW AUNIP RRM2 POLD1 PKMYT1 SIVA1 TYMS NUDT1 GAPDH UBE2T GGH NASP HELLS PXMP2 FEN1 SNRNP25 MCM6 ORC6 MAD2L1 GINS2 CENPM TK1 H4C3 RAD51 MCM2 ATAD2 GINS1 E2F1 CENPP H2AZ1 MTHFD1 SLC29A1 DTL

Column: media-2.xlsx-cGEP_Associated_Genes_Ranked-Cytotoxic
Genes (179): MTSS1 RAP1B S1PR5 CTSW EFHD2 CST7 PLAAT4 ITGB1 CCL5 CYBA HLA-A TTC38 OSBPL5 PTPN4 ZNF683 S100A6 PLEK ADGRG1 TTC16 CES1 ITGB2 SSBP3 CFL1 FLNA HLA-DPB1 FGFBP2 PPP1CA B3GAT1 PTP4A2 GZMM CALR ABI3 UCP2 GZMH CD247 IFITM2 HLA-DPA1 KLRF1 MYO1F PAXX CALM1 PRR5L GSTP1 PPP1R18 PTGDS CD52 C1orf21 LILRB1 AGAP1 RGS9 CD53 H3-3A SH3BGRL3 CLIC1 NME8 BIN2 LAIR2 PXN CTSC CYRIB KLRG1 ZEB2 NHERF1 FCGR3A CD8B NKG7 ITGAL TFDP2 RIPOR2 POFUT4 TLE5 MYBL1 KLF3 SLC1A7 PLEKHF1 GZMB SPN CD3D EMP3 PATL2 BHLHE40 PRKCB PLEKHG3 F2R TPST2 PRF1 ID2 SAMD3 TSPAN2 CD320 DSTN CD99 PTGDR ARPC2 RHOA KIF19 TGFBR3 TM4SF19 CCL4 CEP78 THEMIS2 CX3CR1 GNG2 CCND3 MSN SYNE1 PROK2 SLCO4C1 HLA-C YWHAQ MATK GNLY CXCR2 ASCL2 PFN1 PLOD1 SPON2 PYHIN1 SELPLG CMKLR1 DHRS7 ANXA4 FGR ADRB2 HOPX APOBEC3G MYL12A ADGRG5 LGALS1 TBX21 CD300A FGL2 TMCC3 C11orf21 LPCAT1 PPP2R2B ANXA6 GPR141 APMAP SEPTIN7 USP28 C12orf75 HCST RAP2A SCP2 ITGAM DBI MYL12B MYO1G AKR1C3 SYNGR1 ABHD17A CHST12 KLRD1 RASSF1 B2M GZMA RAP1GAP2 MYOM2 VCL GAB3 LITAF PLAC8 TSPAN32 PRSS23 CD3G AGPAT4 CD8A CACNA2D2 CLIC3 HLA-B GK5 FCRL6 LSP1 S100A4 PTPN12 HLA-E PALLD CXCR1

Column: media-2.xlsx-cGEP_Associated_Genes_Ranked-ISG
Genes (192): PARP10 UBE2L6 PSME1 SAMHD1 TRIM5 DYNLT1 IFI27 GPR155 GBP3 HERC6 PARP11 IFI35 CD164 TMEM140 MOV10 ZCCHC2 TMEM123 PLSCR1 TNFSF10 PSMB8 NMI CD48 FBXO6 BCL2L14 IFIT1 APOL2 OASL HM13 STAT1 ERICH3 CMTR1 RSAD2 CXCL10 AZI2 NUB1 IFIT3 LGALS9 PSMA5 PRKD2 PMAIP1 IFIT2 SP100 MYL12A ISG20 GBP4 RNF213 CASP1 NAPA TMSB4X ZC3HAV1 XAF1 HLA-B DRAP1 MX2 ELF1 KPNB1 SPATS2L DDX60L IRF7 SUB1 PSMB9 SNX6 GBP2 IFI6 S100A11 WARS1 GBP1 CARD16 IFI44 TRANK1 HELB PPM1K PHF11 H3-3B ZBP1 PARP14 MYD88 APOL6 ARLN SP110 DHX58 PSME2 CHST12 OAS3 TAPBP NT5C3A IFI44L CMPK2 SP140 IRF1 IRF2 SAMD9 LAMP3 SLFN5 TYMP CTSS COX5A GIMAP7 B2M TRIM22 PARP12 PGAP1 OAS1 IDH2 SPAG6 TMSB10 IFIH1 ISG15 SAMD9L SHISA5 HELZ2 MVP PNPT1 TREX1 TDRD7 RTP4 SQOR DNAJA1 N4BP1 NEXN IFI16 HSH2D HLA-C TRAFD1 LAP3 ECE1 DTX3L TGM1 SMCHD1 HAPLN3 IFIT5 MX1 USP15 TNFSF13B TRIM14 GSDMD APOL1 TAP1 CD38 SAT1 ERAP2 XRN1 GPBP1 LGALS3BP STAT2 RIGI MT2A GIMAP4 DDX60 BST2 OGFR HERC5 ADAR HLA-A GNG5 TRIM69 EPSTI1 TAP2 LY6E SHFL EIF2AK2 C1GALT1 PLAAT4 PSMB10 CNP LAG3 UTRN PALM2AKAP2 OAS2 CIMAP1B RBCK1 ETV7 IFNB1 PARP9 EVL IFITM2 ALOX5AP MMP3 CHMP5 IRF9 HLA-E GBP5 AIM2 TRIM25 TRIM38 PML TRIM21 IFITM1 IFITM3 ZNFX1 USP18 PI4K2B

Column: media-2.xlsx-cGEP_Associated_Genes_Ranked-CellCycle-Late-S
Genes (189): HMGB2 TK1 DNAJC9 UHRF1 CDCA2 SPAG5 KIF23 RACGAP1 H3C8 CENPF SMC2 H2AC16 FEN1 CENPM H1-5 MYBL2 EXO1 H2AC14 KIF14 H2AC11 AURKB RECQL4 DIAPH3 KIF24 FBXO43 CDT1 CDC25A SKA3 PLK4 CCDC34 TPX2 SKA1 H2AX KIFC1 H4C4 HMGN2 H2AC17 NCAPG H3C3 HMMR NUSAP1 E2F8 DYNC2I2 INCENP BUB1 ANLN CDCA4 BRCA2 HJURP NUF2 ARHGEF39 LMNB1 CIT PBK TUBB4B TYMS H2BC17 H4C8 TRIP13 STMN1 CKAP2L KIF2C KIF4A POLQ DUT WDR62 CKS1B MXD3 APOBEC3B TOP2A HMGB1 CKS2 ASF1B H2AC13 H1-3 CCDC150 H4C3 CENPE H2BC13 MCM10 KNL1 PRC1 ESCO2 H4C15 NDC80 PCLAF EZH2 AURKA UBE2T E2F2 SPC25 KIF18B CCNA2 H2AC12 ATAD2 TEDC2 BRCA1 H2AC21 CDC45 H1-4 NCAPG2 CDCA3 H2AC4 DEPDC1 TMEM106C ECT2 TCF19 EME1 ORC6 RAD51 H3C2 CLSPN TMPO ASPM RAD54L SHCBP1 PKMYT1 KIF20A PCNA CDCA8 H2BC9 H3C4 SGO2 ZWINT HROB H1-1 CENPA MELK DLGAP5 FBXO5 GTSE1 RRM2 RAD51AP1 BUB1B CDC25C FANCI H2AZ1 SMC4 SGO1 ERCC6L CEP55 H3C7 C1QL1 CENPW CENPN E2F7 UBE2C H4C9 H2AC20 KIF11 KIF15 TACC3 ESPL1 SAC3D1 H2AZ2 H1-2 DHFR CDK1 CDKN2C H2BC14 RRM1 CIP2A CDCA5 CARHSP1 H2BC3 GGH ARHGAP11A TICRR FAM111B POC1A MND1 C21orf58 TTK CCNF TUBB KIF22 NCAPH DEPDC1B MTFR2 HASPIN TUBA1B NEIL3 BIRC5 DSCC1 FOXM1 MKI67 SPC24 STIL CENPU

Column: media-2.xlsx-cGEP_Associated_Genes_Ranked-HLA
Genes (170): ITM2A BLVRA CIITA TRIR CD52 ANXA2 STAT1 TESC PSMB3 PPA1 SH3BGRL3 HMGB2 FAS HMGB1 STING1 EZH2 SKA2 CEND1 HLA-A ARPC3 GBP4 SLC25A3 BCAT1 GMFG PARK7 GZMH SMC4 ATP5F1E MYL6 PSME2 IL32 HELLS OAZ1 TMSB10 DUSP4 COX5A GYG1 BATF3 SQOR GZMK S100A6 ETV1 NPDC1 JAKMIP1 PSME1 YWHAQ HOPX PTTG1 SEC11C TAP1 IFI27L2 IDH2 GZMA HLA-DPB1 HLA-DQB2 HMGB3 CAVIN3 CD2 AKIRIN2 PFN1 PDLIM1 PLAAT4 ARHGAP10 HLA-B LIMD2 PMAIP1 LGALS1 PALM2AKAP2 CAPZB ZBTB32 CCDC50 JPT1 BTF3 TNFRSF8 CFL1 NIBAN1 ADA TYMP LMNB1 CD86 ATP5F1A C12orf75 HLA-DMA TOX2 PRDX1 CD70 PSMB8 S100A4 ITGB1 DBI HLA-DMB COTL1 CDCA7 YWHAB APOBEC3H ACTB FYB1 CLIC1 C20orf204 HLA-DRB5 CD74 PSMB9 ACTG1 SLF1 NEIL3 GSTK1 ARHGDIB HLA-C CCL5 HLA-DOA HIGD2A HLA-DRA PTRHD1 VOPP1 LIME1 REC8 CCDC167 B2M ANXA5 GBP5 UBE2L6 MSC ALOX5AP HLA-DPA1 ELOVL5 APOBEC3B TMSB4X MPST SLC27A2 UCP2 LSP1 GAPDH MT1E FABP5 CASP4 ATP5MC2 ISG20 CEMIP2 IFNG PSMB10 CALM3 GYPC CPNE7 HLA-DQB1 SEM1 TXN H2AZ1 HLA-DQA1 SUB1 HLA-DQA2 ATP5F1C CDKN2A ARPC2 PTPRN2 CPNE2 CORO1A SLC1A4 OASL CTSH SUMO2 APOBEC3G RGS1 RBPJ LGALS3 HLA-DRB1 CD99 PDIA6 ATP5MG CKS2 ETV7

Column: media-2.xlsx-cGEP_Associated_Genes_Ranked-NME1_FABP5
Genes (193): HSP90AA1 ADISSP MYDGF NPM1 CALR GNL3 ATP5MC1 YBX1 SLC25A5 RPL35 SNRPD1 CCT2 PRDX3 PGK1 HNRNPAB NOL7 PDCD5 RPL22L1 PSMB2 APEX1 PDIA6 DDX39A MICOS13 MRPL12 PKM STOML2 CCT4 ISOC2 PYCR1 EIF5A TRAP1 PPIA PPA1 ATP5F1B C1QBP TCP1 NOLC1 EEF1B2 CCT6A COX5A GTF3C6 TUFM POMP TXN PSMA7 DDX21 VDAC1 MIF EIF2S2 DKC1 PARK7 SSBP1 AHSA1 RAN RUVBL1 METTL1 NME1 NPM3 BOP1 SNRPE MRPL13 YWHAE RPS2 PPIB IMP4 CCT8 CNBP SET GADD45GIP1 CCT3 CYCS TOMM22 EIF4A1 PPP1R14B FKBP4 ENO1 TKT PRELID1 RPL8 PSMA3 RSL1D1 BATF3 PA2G4 FBL MRPL51 PSMB6 PRDX1 PTGES3 MRPS34 SLIRP BZW2 WARS1 PAICS NUCLEOLIN GPATCH4 SDF2L1 RPF2 TIMM13 SOD1 NDUFS6 MRPL4 CCDC86 GAPDH AHCY PEBP1 SERBP1 ODC1 CHCHD2 HSPH1 PAK1IP1 TOMM40 NOP16 ZNF593 UQCC2 ERH HSPD1 CYC1 POLD2 CCT5 MRPS12 RANBP1 HNRNPDL SNU13 NPW FAM174C EIF2S1 HNRNPA1 SRM PSAT1 HSPE1 CMSS1 HSPA8 DCTPP1 LDHA SNRPG ATP5MC3 AIMP2 TPI1 RBM8A NDUFAB1 ILF2 STIP1 PRDX4 IMPDH2 HPDL TIMM10 MRPL15 HSP90B1 PSMA4 PRMT1 TUBB3 EBNA1BP2 WDR43 PSMA2 NHP2 NME2 HSPA5 PHB1 TIMM8B MRPL20 LSM7 NOP56 PGAM1 SLC25A3 PTMA EIF1AX PSME2 LDHB TXNDC17 CCT7 UCK2 PSMA5 ATIC SSB APRT SYNCRIP FABP5 IFRD2 MRTO4 HMGA1 EEF1E1 GTF3A MTCH2 SNRPF RPL5 MRPL3 RBM3 RPLP0 CACYBP EXOSC5 GSTP1 HSP90AB1 TUBA1C

Column: media-2.xlsx-cGEP_Associated_Genes_Ranked-Exhaustion
Genes (200): ZBTB32 ANXA5 IGF2R ARL3 TMBIM6 CORO1A CTAG2 GAPDH CADM1 TXK KIAA0319L PTPN6 RAB38 BTNL8 DGKI CCNA2 AIF1 AFAP1L2 PRDM1 SSR4 SPN CD70 SYNGR2 PSME2 GEM NAB1 TP63 TP53INP1 PGAM1 KCNK1 ETV7 SIRPG RNASEK PHLDA3 ACP5 CD86 DUSP4 BCL3 MCM5 TSHR CD247 CD38 GZMA SNX9 NOP58 NKG7 TRPS1 ATP9A GZMB CCL23 PRF1 LRRC28 DUSP16 ENTPD1 LAG3 CD4 DUSP5 APOBEC3G LBH FLT1 FXYD2 TNIP3 PARK7 BCAT1 UBE2V1 NAMPT PSMB2 SLC2A8 PSMB10 IFI27L2 HLA-DMA PDCD1 TSHZ2 CXCR6 PTPRCAP CD3D MCTP2 CKAP2L STAT3 CHST12 ZNF79 CD27 HIVEP1 GNLY GZMK CBLB CCR5 CCR2 PDIA6 TIMD4 UBE2E3 PPP1CA SUMO2 HMOX1 LYST IL2RG CCR1 BST2 TNFRSF9 LIMS1 ARPC1B GTPBP8 PHLDA1 SCAMP2 MAL IRX3 PTPN3 LIMD2 LAT APOBEC3C CHI3L2 CCL3 PKM CDK2AP2 SNX18 TPI1 SUB1 MYL6 NDFIP2 CD200R1 APBB2 STX11 GIMAP4 BTNL9 TUBB6 CD2 TLL1 HLA-DRB1 SLC27A2 MZB1 CD82 LY6E RDH10 ASCL1 TNFRSF1B DNM2 MAP1LC3A BAX MYL6B ENO1 CTLA4 HAPLN3 RALA FKBP1A FOXB1 SLC1A4 HSP90B1 SDF2L1 GBP2 CD59 CST7 SEMA4A CTSB WARS1 PYCARD GALM PSMB9 PPM1G CTSC SERP2 MTSS1 ZBED2 PTMS HNRNPLL CD74 IGFLR1 PPIB SERPINB1 SMIM43 CLIC1 TNS3 CARHSP1 GNB4 PRDX5 SNAP47 GZMH RAB27A EID1 ALDOA FAM3C HAVCR2 CALR NPDC1 HLA-A GLDC IL10 SH2D2A COTL1 LSP1 VCAM1 TSC22D1 FABP5 RAC2 ADTRP CD7 PSMB3 ITGA2 GBP4 F2R CD2BP2

Column: media-2.xlsx-cGEP_Associated_Genes_Ranked-IL10_IL19
Genes (160): CXCR6 TIGIT PECAM1 SLC9A2 GTSF1L RNF19A ID3 POP4 BRD7 MT1E S100A6 SEPTIN6 NUCB2 FABP5 GFOD1 MRPS6 PACSIN1 RAB37 PPP1R12B CD28 C6orf141 BMERB1 GMFG TCN1 PON3 ZBTB32 CD27 CNR2 TPP1 LAYN GYPC ANKRD10 DCLRE1A CSTB SLN CNIH1 GZMK GBP2 LGALS9C FXYD2 CHI3L2 PMAIP1 FGFR1 RAB27A SPTBN1 ALCAM PTK7 BTNL8 HLA-DMA RGS6 SFRP4 DBN1 COL19A1 CCDC141 ANTXR2 CRYM ITGAE ISG20 CD38 PFN1 MYB ETV1 TACSTD2 YWHAH PRDM8 ARHGDIB CARHSP1 NMU WIPF1 IRAG2 GNB4 PALM2AKAP2 LRBA FCMR PGM2L1 IL10 GNA12 EOMES MT1F LGALS3 TPSD1 RAC2 ANXA2 MYL6B SERP2 HBS1L ARPC5 CBLB GPR183 NRIP3 TIMD4 MYBL2 CHST4 MCM5 SESN3 SRGN DENND2D CAST PHLDA1 CNN2 PTPN14 RNASEH2B HMOX1 CD81 CLIC1 CAV1 WNT3 TMSB4X KCNN4 IFT25 SMIM43 LAT TOX2 LGALS9B TAGLN3 LIMD2 ZNF704 SMCO4 BTNL9 BICDL1 PHF21B LYST NREP POU2AF1 HAVCR2 PPM1G OGN MT2A QPRT MPP1 CPNE2 CAPG NDFIP2 CD74 SUB1 HLA-DRA ACTG1 PTPRG DOK5 CTLA4 SESTD1 DTHD1 IL19 NPBWR1 RCSD1 CLDND1 PHACTR2 S1PR4 TTN ADORA2B NCOA1 MET SH2D1A PTPN3 GDF10 FASLG COTL1 ARPC2 AFF3 MYO7B

Column: media-2.xlsx-cGEP_Associated_Genes_Ranked-RGCC_MYADM
Genes (184): AKAP13 UBE2S AHNAK JUND PLK3 RRP12 TENT5C GNG2 PIM3 LMNA MCL1 GAPDH PLP2 YWHAZ MOK GPR183 MYADM HSPA8 SH3BGRL3 C16orf54 KLF4 CAST UCP2 CAMKV LDLR ITGB1 MAP1A KDM2A NEU1 EIF1 SYNE2 S100A4 TPPP IFT57 CD99 CORO7 TGFB1 FOS NIBAN1 TAGAP UFC1 TXN GOLGB1 TUBA1A LRRFIP1 ZC3H12D PCSK1N YPEL5 S100A10 CDKN2D EMP3 CYTH1 TMX4 RAB11FIP1 UBC SAMHD1 PPP1R15A PER1 CA5B H3-3B CDKN1A MLF1 SBDS MED31 ZFP36 AGPAT4 RARA SMAD7 CALM2 PGM2L1 CRY1 ATP2B1 KDM6B PTGER4 ARL4C ANTXR2 S100A6 FAM107B ADGRE5 PLEC ATP2B4 IVNS1ABP GLUD1 RASGEF1B TEDC1 CD44 SQSTM1 IFFO2 GATA3 KLF10 EMP1 DENND4A KLF3 HPCAL4 FOSB CFAP126 BCLAF1 JMJD1C IL5RA BHLHE40 TUBB2A PRXL2C LGALS1 MAP9 SDCBP PPP1CB PNP KLF2 ANXA2 MPC2 CDC42 VIM HIPK1 CRIP1 ANXA1 MAPRE2 DYNLL1 ORAI1 ARHGDIA IQGAP1 DUSP1 ANKRD28 TUBA1C CFAP298 TMEM43 MTSS1 AHR RPGR ATP1A1 NFKB1 YWHAQ LDHA TNFAIP3 CDC14A KLF6 TSC22D3 CFAP20 RALGDS ARHGEF40 TUBB4B ACOT7 EEIG2 CYSTM1 MED25 TAGLN2 TUBA1B EFHD2 PBXIP1 EEPD1 SRGN IDS FAS GNAI3 TMEM67 ETS1 S100A11 PERP CFAP210 FTH1 RFX2 ODC1 WEE1 TOB1 PTGES3 DUSP10 DDX3X PRNP YWHAH TSPAN2 JPT1 CRIP2 CALM1 CCDC167 ARL4A PHLDA1 EHD4 CSRNP1 EZR DNAJA1 HSPA5 ESYT2 RGCC SEPTIN11 AMD1

Column: media-2.xlsx-cGEP_Associated_Genes_Ranked-Metallothionein
Genes (147): CAVIN3 ELL2 TAMALIN RPL37A E2F2 KCNK7 IGFBP5 MAFF MCAM TUBB3 CCNE1 SYT7 SLC28A3 KIF26A OSER1 CENPW H2AZ1 CCDC27 SLC30A2 FLNA GNG4 SRSF3 MT-CO2 METRNL PCLAF CRYBG1 SQSTM1 IGSF3 MT1F SYNGR4 UNC80 CENPN IL17F PHF19 MYBPC1 PREX2 ADAM32 HMGB1 H3C2 CDKN1A GNA15 CD9 NFKB1 TNC LRRC26 PSMB11 MT-CO3 GADD45A MXD4 SLCO4A1 CFAP58 C9orf50 GRHL3 FAM181B GAPDH MT2A PIWIL1 TOB1 ZFP36 GAL SCN9A TROAP RUNX3 HMGB3 LITAF ID2 MYBL2 TUBB6 FABP5 STC2 CXCL13 HSPE1 HES5 ESCO2 S100A4 C11orf86 E2F1 ALYREF TLE5 MT3 CCNA1 MT1G DDIT4 SLC30A1 SUB1 DUSP5 PPP1R3G H1-5 PLAAT5 H3C12 PDLIM3 MT1M BCL3 PGA3 BATF3 ZFP36L2 PRR11 PDLIM4 DDIT3 TMSB10 LGALS1 TGFB1 TMPRSS11B LEUTX NFIL3 ATP6V0D2 GALR3 POLQ APOBEC3H MT1E S100A6 RBM38 PRDM1 H2AZ2 BHLHE40 MT1A H1-1 FAM81A H4C3 S100A10 MT1H HMGB2 DUSP2 FAXC REG1A NFKBIA NINJ1 MIDN C3orf49 EXO1 H3-3B SCGB1A1 SGO1 H2AB1 CEMIP2 CYP1A1 ATCAY TXN FOSL2 MAP3K8 MT1X BIRC5 YBX2 CDT1 MPO PIM3 TUBA4A

Column: media-2.xlsx-cGEP_Associated_Genes_Ranked-Doublet-Platelet
Genes (168): LHFPL6 PPP1R14A AKAP19 PDLIM1 NCOA4 TUBB1 MTURN MYLK RGS6 MMD LTBP1 OST4 MFAP3L MSRB3 F2RL3 GP1BA PVALB CLDN5 CHST8 SNN GP1BB FCER1G ITGA2B ITGB3 IGF2BP3 SYTL4 C19orf33 CD68 DMTN DRC7 MMP1 SMCO2 ALOX12 CST3 CMTM5 BEND2 GSN PCSK6 SH3BGRL2 AQP10 PDZK1IP1 GFI1B PGRMC1 CFAP210 MEIS1 ZNF185 TSPAN9 YWHAH SCN1B PARVB SELP FAXDC2 BMP6 ELOVL7 F13A1 NRGN TLN1 GSTA1 CLEC1B H3C10 EGF TNS1 MARCHF2 CETP NEURL3 SEC14L5 TREML1 PTPRN GP6 MGLL SNCA SMIM5 MPP1 ANXA3 SMOX MMRN1 PPBP TUBA8 PRKAR2B ABLIM3 CTDSPL RGS18 PDGFA HGD RAB27B MAOB PTCRA MYL4 FSTL1 H4C8 THBS1 HBE1 ESAM MPIG6B TNNI3 ACRBP PIEZO2 PF4 SAMD14 H2BC11 H2AC6 CALD1 SPOCD1 LY6G6F SEPTIN5 VEPH1 CABP5 OAZ1 PEAR1 CD151 PDE5A TRIM58 DAB2 VCL CNN1 TDRP GNG11 RBPMS2 TST MAP3K7CL ABCC3 TRAPPC3L GMPR CA2 CD9 HBG2 FTH1 CTSA CXCL5 RUFY1 MFSD2B LGALS12 ENKUR P2RX1 GLYATL2 TPM4 TAL1 TAGLN2 SPX CRACD STON2 RAB31 CAVIN2 MYL9 TMEM40 ITGB5 TIMP1 MPL TPM1 GRB14 LGALSL CTTN GUCY1A1 CFAP161 SPARC TFPI PTGS1 FRMD3 NFE2 GAS2L1 GP9 AR PF4V1 CLU PROS1 RAB32 GNAZ TMEM158

Column: media-2.xlsx-cGEP_Associated_Genes_Ranked-Doublet-Myeloid
Genes (144): LST1 IL1B AIF1 CLEC12A ALDH2 LILRA5 SARAF CCL3 EREG NFKBIZ FOLR3 RNASE2 RAB31 MS4A6A CST3 MT-CYB IFITM3 CREB5 SLC7A7 MEF2C H1-4 MS4A7 NAMPT SLC8A1 CSF3R THBS1 HLA-DRA CFD HLA-DRB5 CD300E S100A12 MT-CO1 MPEG1 CTSD LGALS2 DMXL2 TSPO HK3 FGL2 S100A11 HIF1A C1QB FPR1 MAFB MNDA PLXDC2 PSAP VCAN CD68 LRRK2 C5AR1 RBM39 MARCKS ZEB2 PLAUR SAT1 FCGR1A G0S2 LILRA2 MGST1 APLP2 DUSP6 MT-ND1 CD163 MACROH2A1 MT-CO2 CXCL8 CD36 FCGR2A SF1 TYMP HCK ASGR1 STXBP2 NCF1 CD74 LILRB3 PLBD1 FCN1 HMOX1 CCL3L1 CD302 TYROBP USP15 MARCHF1 MT-ND4 LYN S100A8 MT-ND2 RBP7 CD93 TNFAIP6 LYZ SYK TNFAIP2 IER3 TOMM6 TNFSF13B S100A6 TKT SOD2 MT-ND4L DDX21 CEBPD FTL PTPRE SERPINA1 PILRA MT-CO3 CTSS TMEM176B CCL7 CTSZ STAB1 FTH1 SPI1 HLA-DQB1 IRAK3 LRP1 IL1R2 RETN IFI30 C1QA IGSF6 CPVL SLC11A1 CYBB CD14 CSTA S100A9 ITGAX PRAM1 HLA-DRB1 GRN APOBEC3A H1-3 LILRB2 FCER1G CDA SRSF10 KCTD12 NCF2 CLEC7A NLRP3

Column: media-2.xlsx-cGEP_Associated_Genes_Ranked-Doublet-Bcell
Genes (169): CD74 SCIMP ESPNL TLR10 SIGLEC6 FCRL2 DCLK2 SHD CR1 CD24 TRIM55 CD79A CD180 SPMAP1 TBC1D9 SSPN RASSF6 FCGR2B MT-ND4L LILRA4 CLEC4C STAP1 AICDA NCF1 CD40 LRRK2 POU2AF1 BTK GRK3 TLR7 DNAAF19 FCRL4 LCN8 BTN1A1 CCL19 LRRK1 DGKG BASP1 MARCKS JCHAIN KMO LPAR3 PKHD1L1 DOK7 SYT1 RAB31 MT-CO3 FCER2 CD83 DERL3 WNT16 GNG7 CBFA2T3 PNOC CPNE5 RASGRF1 P2RY6 COBLL1 WDFY4 LIMCH1 PHACTR1 DIRAS1 SPIB TNFRSF13C COL9A3 MZB1 JADE3 MT-CYB CR2 VPREB3 LYN BLK MT-ND4 SDR16C5 ZNF608 MT-ND3 GPM6A HLA-DOB CD19 CXCL9 COL4A4 CLEC17A SPI1 GABRR3 COL19A1 TCL1A SIGLEC14 MACROD2 FGD2 BANK1 RUBCNL CD86 USP6NL SNX22 KYNU FCRL1 ABCB4 BACE2 GUCY2C MT-ND2 GAPT PLEKHG7 FRG2C DENND5B AFF3 CNTNAP2 MS4A7 ZNF804A CDH22 FAM177B KLHL14 KRT5 CD22 HVCN1 SCN4A GAB1 PKIG TCF4 SCRN1 GRIK2 EBF1 MALRD1 POU2F2 LRFN5 SWAP70 RHEX FFAR1 HTR3A IRF8 CIITA PPP1R14A PAX5 SYK SHISA8 ADAM28 SMIM14 CYBB BLNK HLA-DRA ARHGAP24 TNFRSF13B NIBAN3 TEX9 LY86 HLA-G DOK3 RALGPS2 CD79B BHLHE41 BCL11A HHEX STX7 PCDH9 FCRL5 MARCHF1 RPS4Y2 MS4A1 CCL17 MT-ND1 COL4A3 MEF2C PLD4 FCRLA MT-CO2 TNFRSF17 KHDRBS2 IL13RA1 KCNH8 UGT2B17

Column: media-2.xlsx-cGEP_Associated_Genes_Ranked-Doublet-Fibroblast
Genes (186): SPP1 PHACTR3 ISLR NR2F2 TFPI PLAC9 DPT TMEM45A UACA TIMP2 DST SPARCL1 NNMT SYT8 MT-ATP6 HTRA1 ASPN IGFBP6 CAV1 SELENOP CCN1 SEMA3C PRG4 TCIM SCARA5 LCN2 COL6A2 CFI C11orf96 CCN2 SERPINF1 TAGLN CCDC80 C3 PLA2G2A MYL9 C1QB FTL S100A13 LRP1 PRRX1 FBN1 KCNE4 THBS2 COL6A3 BGN COL5A2 NOVA1 DEPP1 COL6A1 PMP22 DAB2 MMP3 CXCL12 VCAN ADAMTS5 C1S SCGN DPYSL3 PDGFRA NUPR1 OLFM4 CRTAC1 PCOLCE TPM2 IGFBP4 IFITM3 RCN3 SERPING1 CALD1 TTR HTRA3 THBS4 CREB5 APOE PLPP3 GALNT15 CFD CCL26 HSPG2 STEAP4 CTRC FBLN1 CCN5 TM4SF1 MMP14 GNG11 C1QA LAMA4 MMP11 CCL19 ATP5PO CCL2 MXRA5 CLU MXRA8 ARHGAP28 CST3 MGP MEIS2 CYP1B1 ITGB5 MT-CO3 C7 NOTCH3 ABI3BP PLTP SPINK1 LUM MFAP5 AEBP1 IGFBP7 FSTL1 SULF1 MFAP4 MT-ND2 COL1A2 MMP2 LAMB2 PDK4 GSN CTSK IGLL5 ADIRF COL15A1 SPARC TPPP3 CHGA ITGBL1 TIMP3 ANGPTL2 FN1 TNC THY1 COL3A1 CPB1 IGFBP5 PLVAP PRELP AGR2 COX7A1 LTBP1 MT-ND1 GPNMB SCG3 COL14A1 A2M MT1M MT-ND4 RAB13 EFEMP1 POSTN RNASE1 TNXB SFRP4 CD9 PPIC COL12A1 CCL21 COL11A1 COL4A1 DCN FAP COL4A2 CNN3 TIMP1 CLUL1 TMEM196 ABCA8 DEFB1 SST ITGB8 COXFA4L2 SOD3 ELN APOC1 COMP RARRES2 MMP7 CAVIN1 SDC2 SFRP2 C1R SMOC2 COL1A1 AQP1

Column: media-2.xlsx-cGEP_Associated_Genes_Ranked-Doublet-RBC
Genes (153): ANKRD34B PGC NR6A1 HBA1 SOX6 MPP1 GJA4 ADIPOR1 ARHGAP42 GRM1 STRADB SPTA1 KCNH8 BLVRB CA1 IFIT1B HEMGN TZMP1 PLCB4 COL6A6 SLC25A37 ALDH1L1 SLC4A1 CCDC198 SMIM1 FOXL1 SELENBP1 RUNDC3A PHYHIP STRA6 ATP5MJ GYPA IZUMO1 PLA2G5 TMOD1 HBG1 BCL2L1 HBQ1 PTPRF CCL25 AHSP EIPR1 RGS6 SPTB TAL1 RAP1GAP HEPN1 CSKMT COL8A1 NFIX H2AC21 RNF10 GMPR PJVK CRISP3 CIMIP2A H4C3 IGF2BP2 MMP16 BAG1 KLF1 HBA2 RAB3IL1 SLC25A39 SMCO1 GATA1 LYL1 GPR4 CYP4F3 KLRF1 FMO1 FBXO7 ANKRD2 FKBP8 HBM EPB42 EIF2S3B XK ATP5ME MARCHF3 OR5H14 GYPB DMTN FABP7 HBD LRMDA PDZK1IP1 CA2 H3C4 HBG2 GGT6 H1-3 YOD1 ALAS2 RTL10 ASB9 CPLANE1 HASPIN CR1L NFE2 H4C14 ATP5MGL POTEG PHOSPHO1 SNCA RHAG CCL23 SOD3 CMBL SLC6A8 BNIP3L TWIST1 HBZ IFI27 PMFBP1 MARCHF8 SEPTIN4 NPRL3 YBX3 FRZB TARS1 GYPC GZMH FGF2 CRTAC1 DPEP1 CEACAM8 C1orf226 DCAF12 SATL1 TLCD4 MIMS2 CDH16 HBB LRRC4B NALF1 GLRX5 GDF9 ZNF90 PLAAT3 DEPP1 SPON2 PLA2G10 KBTBD12 MYL4 PLEK TCIM MTSS2 TRIM10 TMEM125 TRIM58 PNPLA1 SMOX

Column: media-2.xlsx-cGEP_Associated_Genes_Ranked-IEG2
Genes (193): TENT5C PTMA CYCS RBM38 EIF5 CYTIP TOB1 ARID5A CXCR4 MAFF NFE2L2 DNAJB1 ARID5B RBM39 TSPYL2 KLF2 DDX21 SELENOK ZFP36L2 IER2 DUSP4 TIPARP BICDL1 ELL2 STK17B CD55 LDHA GADD45A CCNH ARL4C RANBP2 JPT1 SOCS3 PLEKHA2 PLK3 IRS2 PTGER4 SGK1 CHD1 GPR183 FTH1 JMJD6 RGS2 CXCL16 BHLHE40 USP36 SDCBP JMY EML4 AP3M2 SYAP1 PTP4A1 SYTL3 DUSP8 SMCHD1 ETV3 NR4A3 ZFP36 SOCS1 IFRD1 SAT1 OSER1 PER1 TNFAIP3 MT2A SLC2A3 DDX3X HERPUD1 HSPA5 JUNB H3-3B CHMP1B GTF2B MAP3K8 RGCC ZDBF2 DNAJB6 ZNF331 POLR3E SC5D ATG2A SPOCK2 PABPC1 METRNL CSNK1D RHOH EIF4A1 TUBA4A ID2 FAM177A1 YWHAZ NR3C1 G3BP2 TP53INP2 VPS37B ICOS SAMSN1 CNOT6L TAMALIN NXT1 RNMT SPTY2D1 EZR CTH KPNA2 RNF125 PNRC1 HNRNPA0 SRSF7 PIM3 PPP1CB PDE4D CREM EIF1 RGS16 DUSP1 NFKBIZ CEBPZ CSRNP1 SRSF2 BTG3 FUS CEMIP2 NAMPT REL CDKN1A CRYBG1 FOS DNAJB9 GADD45B RNF19A CDKN1B KDM6B SRGN JUND RGS1 CEBPB AREG IER5 YPEL5 IRF2BP2 TSC22D3 PDCL3 LEPROTL1 PIK3R1 PDE4B PMAIP1 SFPQ ATP1B3 GABARAPL1 CCNL1 DDX24 DUSP5 DDIT4 JUN IFNGR1 IDI1 SERTAD1 MAPK1IP1L GSPT1 EMD FOSL2 MIDN BCAS2 RUNX3 NFKBIA PNPLA8 MCL1 TUBB2A JOSD1 SBDS OSM BTG1 BTG2 ZBTB10 NSMCE3 NR4A2 CD69 LITAF PDCD4 ELF1 ISCA1 DUSP2 SKIL PFKFB3 DYNLT1 ZBTB1 SARAF ETF1 STAT3 SLC7A5 ZBTB21 UBC

Column: media-2.xlsx-cGEP_Associated_Genes_Ranked-IEG
Genes (160): ODC1 H2BC15 CLK1 IER5 H3C1 PPP1R10 EIF1 SRSF3 CCNH CYCS IER3 CCNL1 DNAJA1 RSRP1 KLF10 IFNG MYLIP CITED2 DUSP6 PNRC1 FOSB RBKS HOOK2 JUND TNFAIP3 YPEL5 POLR2A HSPA2 EIF5 CHMP1B WSB1 TSC22D2 RASD1 NEU1 DUSP2 HEXIM1 H2BC4 RGS2 AREG SOCS3 CD83 TSPYL2 H2AC20 JUN SRSF5 BTG2 ZC3H12A H4C3 IL23A MARCKSL1 EGR4 ID1 TAGAP PPP1R15B SRSF7 PMAIP1 IQCN TSPYL4 ATF4 RADX DUSP1 CDKN1A GADD45G PLK3 H1-2 HSPA1B MCL1 MEPCE TMEM107 DNAAF2 TRA2B EIF4A3 JUNB PNP CSKMT ID2 EGR1 ZBTB10 H2AC11 YME1L1 SAT1 IER5L PPP1R15A RGS1 SOCS1 TUBA1A H2AX DDX5 ARL4A TOB1 H4C16 TUBB2A TNF DDX3X CD69 AMD1 H3-3B IRF1 IFRD1 RHOB H2AZ1 DNAJB1 SRSF2 NFKBIZ SDR42E2 NR4A1 FOS EIF4A1 ZFP36 SBDS KLF6 TBCC SLC38A2 H1-10 EPS8 ATF3 TUBB4B PLK2 SNAI1 H1-3 IDS FAM53C TSC22D3 INTS6 SQSTM1 KDM6B GADD45B TLE4 UBE2S MIDN TUBA1B CSRNP1 ZFP36L1 UBB COQ7 IER2 FUS PPP1R2C SERTAD1 PHLDA1 UBC HSPA5 KLF2 SLC2A3 DDIT4 ABHD5 HNRNPA0 EIF4A2 ZFP36L2 BRD2 BTG1 ZFAND5 EGR3 DDIT3 NR4A2 TENT5C H1-4 CXCR4 NFKBIA SGK1

Column: media-2.xlsx-cGEP_Associated_Genes_Ranked-Mito
Genes (143): NLRP1 BCL11B DOCK8 HNRNPH1 SRRM2 RBM39 ATM TCF25 KMT2C H2AC13 INPP5D PGGHG USP34 STK4 CASP8 AHNAK CD84 CELF2 ZRANB2 N4BP2L2 RIPOR2 PCM1 CENATAC YIPF4 MAML2 VPS13C SLC4A7 MT-CO1 RNPC3 SORL1 CELF1 RBM25 DYNC1H1 MT-ATP8 MT-ND5 ENTPD4 TTC14 ANKRD36C ARID1B H4C6 CCNL1 FUS TUT4 USP15 DDHD1 RNF213 CHD2 PCNX1 LENG8 GOLGA8B IKZF1 ARGLU1 HERC1 ZMYM2 TC2N FRYL ANKRD36 PNN ACAP1 ZMAT1 MT-ND1 MT-ND6 SREK1 MT-CO3 SERINC5 SFI1 PRRC2C PARP15 MT-CYB GOLGA8A MT-ATP6 EML4 RIC3 NPIPB5 OGT LUC7L3 PCSK7 ZNF207 SRSF11 MT-CO2 MT-ND4L TRIM56 RNMT MT-ND3 MACF1 MYO1F MBNL1 RSRP1 TMC8 PAG1 DDX17 SMCHD1 ANKRD11 AKAP9 TNRC6B MDM4 SF1 KANSL1 ANK3 PDE7A GPRIN3 SON RICTOR SECISBP2 MSI2 NLRC5 CDC14A RORA MYBPC1 SMG1 PIEZO1 ZBTB20 PDE3B FLNC PRP4K MT-ND2 ITK CWF19L2 PNISR ANKRD44 TMEM63A RBM5 VPS13A SRSF10 OGA MPHOSPH8 PHC3 ANKRD12 SUGP2 NUP210 TMEM259 ASH1L AKNA ATP2B1 FAM133B SPG7 HSPB8 PTPRC AAK1 MT-ND4 ZNF292 UTRN NKTR

Column: media-2.xlsx-cGEP_Associated_Genes_Ranked-Poor-Quality
Genes (191): ATM HUWE1 NIPBL SRRM2 LCP1 PCM1 ZNF638 RAD21 DIAPH1 CCDC88C PARP14 ITGA4 SCAF11 ANKRD36C GBP5 OGA PRP4K ASH1L NSD1 KANSL1 ACIN1 NUFIP2 RBM39 AHNAK FLNA MDM4 SFPQ TRIP11 SLC38A1 BLTP1 PRKDC TUT4 SMG6 ATRX PRRC2C ANKRD11 RSRP1 RNF19A ANKRD44 ANKRD12 CEP78 TGOLN2 CHD4 MACF1 SLFN5 AKNA ZC3H13 TPR SUPT16H LBR LNPEP SYNE1 UTRN SPTBN1 RBM33 VCL SYNE2 EIF3A ARHGAP30 PCSK7 SPEN ACTR2 BPTF TAF15 RNF213 DDX17 SMC1A SMARCA5 EML4 SETX TSPYL2 N4BP2L2 H1-4 CEP350 GPRIN3 PARP8 SF3B1 GOLGA8B USP34 RANBP2 ANP32E NKTR GCC2 MYCBP2 SLFN12L RIF1 MYO1F STAT1 BOD1L1 SAMHD1 SMG1 NIBAN1 HNRNPA2B1 CASP8 RIPOR2 XRN1 VPS13C HNRNPH1 TLN1 EMB AKAP9 BIRC6 SAMD9 AKAP13 MYH9 RBM25 EPB41 CCNL1 ANKRD36 SPTAN1 JMJD1C TUT7 PHF3 ZNF407 TRIP12 ITGB1 KMT2C PCNT MBNL1 TNRC6B ZBTB1 ATF7IP IKZF3 BCLAF1 STK10 CYLD DDX3X ARGLU1 H1-3 HNRNPD ETS1 FNBP4 CHD2 UBR2 GOLGB1 SON PTPRC DOCK10 NUCLEOLIN RESF1 GLS CNTRL PLEC OGT KMT2A TTC14 FUS CEMIP2 MT-ND6 CDK13 PIK3R1 KAT6A PCNX1 ZNF644 BAZ1B BDP1 PJA2 WNK1 RORA SETD2 PNISR TMPO SYTL2 PRDM2 ARAP2 PNN LRBA HNRNPA3 SNRNP200 SHPRH GOLGA4 HNRNPU CHD3 STK4 IQGAP2 IQGAP1 DDX5 ZNF292 NIN DOCK8 SMCHD1 MSN H1-2 ZFC3H1 DDX6 ROCK1 DYNC1H1 CDK12 SMARCA2 HERC1 YTHDC1
